Paper: PMC3701057
Source: Rummagene, which extracts columns of genes from supplementary tables. Genes are given as human symbols even where the study used another organism, and not in the table's order.

Column: pone.0067897.s001.xlsx-Supplementary_Table_1-Unnamed_5
Caption: List of CNVs exhibiting suggestive differences in distribution (FDR <0.20) between thrombotic antiphospholipid syndrome and healthy controls. (XLSX)  Click here for additional data file
Genes (35): DYNC2I1, DAB1, ZNF57, FOXP3, APBA2, F7, CUX2, KLHL15, C17orf58, SMURF1, KCNH5, PTPRN2, LRRC42, KIAA0825, ADAMTS14, ARHGEF18, KLKB1, ATXN2, PCBD2, IER5, MYT1L, GCNA, BST1, PRKN, CTDP1, RUNX1, BMAL1, FAM167A, SIAH1, DHFR, SHE, CUL1, TAPT1, RICTOR, MASP2
